Paper: PMC6685170
Gene lists read by software from the paper's tables and supplementary files (Rummagene). Names were converted to human gene symbols, whatever the organism studied; row order is not kept.

Column: 13020_2019_249_MOESM2_ESM.xls-Sheet1-Gene_name
Caption: In total, **2**  Additional file 2: Table S2. List of the chemical compounds and putative targets of RSM following screening
Genes (180): HIF1A NCOA1 PIK3CG APP STAT3 CHRM1 ADRA1D DRD5 ADRA1A NR1I2 GABRA1 MAPK10 HSP90AB1 MDM2 SYK NFKBIA CHRM2 PARP1 KARS1 ICAM1 MMP1 BIRC5 CASP9 HTR3A SLC2A4 OPRD1 CHEK1 CES1 PIM1 SCN5A NR3C2 NR3C1 CHRM4 RBBP4 ESR1 IFNG JUN CCNA2 ESR2 NUF2 ALOX15 RECQL DPP4 MMP12 CYP1B1 MAPK1 AKR1B1 CHRM5 CHRNA7 VEGFA SLC6A3 ECE1 PRSS1 PTPN1 ALDH1A1 ADCY2 CD1A BCL2 F2 CYP3A4 IL2 KDM4E AR CCNB1 TERT CYP1A2 MYC TP53 KCNH2 CALM1 ADRA1B GABRA5 PSIP1 CASP3 EDN1 EGFR APAF1 GABRE CD40LG HTR1A CES2 NPM1 F10 TOP1 PARP4 XDH SRC TOP2A NOS2 MMP9 ADORA1 TNKS2 NCOA2 KCNMA1 GABRA3 LMNA ALOX12 MMP2 PPARG CALCR PTPN11 HTR1B RELA RXRA FASN NOS3 ABCG2 DRD2 CHRNA2 CDK2 PTGS1 HSD17B10 POLB TNKS SMN1 EED CD38 GABRA2 ERBB2 PCNA PGR ALOX5 ADRB2 MET TNF CDKN1A EDNRA CA2 IL10 CDK5 TYR GPR35 IL4 CYP1A1 AHSA1 GSK3B PRKACA AKT1 ADRA2C GABRA6 PTPN6 INSR MCL1 EIF6 ITGB3 GABRG3 FOS F7 XIAP RB1 PTGES HTR2C PTGS2 CDK4 POLA1 GLO1 CD83 GSTP1 PDE3A CHRM3 OPRM1 MAPK14 HTR2A ADRA2A FLT3 MAOA SLC6A4 HERC5 COL7A1 ACHE IL6 HMOX1 CASP7 CCND1 SLC6A2 MAPT ADRA2B NOX4 BCL2L1 DRD1

Column: 13020_2019_249_MOESM3_ESM.xls-common_targets-Gene_name
Caption: Overall, 57**3**  Additional file 3: Table S3. List of hepatocellular carcinoma (HCC)-related targets identified from the GeneCards and OMIM databases and common targets of RSM and HCC
Genes (71): PTGS1 ADRA2C HSP90AB1 CHEK1 HMOX1 NOS2 NOS3 SLC6A2 PTPN1 OPRM1 PIK3CG DRD2 RB1 IFNG ESR1 MAPK1 GABRA3 BCL2 CDK2 ACHE SLC6A3 DPP4 NCOA1 APP F7 FASN IL6 PRKACA GSTP1 NR3C2 MMP1 NR3C1 PPARG XDH JUN INSR TOP1 F10 CYP1A2 ADRB2 MMP2 PTGS2 ITGB3 VEGFA F2 RXRA SLC6A4 ADRA1B TP53 NCOA2 KCNH2 GABRE CDK4 OPRD1 CA2 PIM1 TNF CASP7 PGR PRSS1 GSK3B CYP3A4 PDE3A MAPK14 CCNA2 IL2 MET ESR2 EGFR AKR1B1 AR

Column: 13020_2019_249_MOESM3_ESM.xls-OMIM_database-Gene_Locus
Caption: Overall, 57**3**  Additional file 3: Table S3. List of hepatocellular carcinoma (HCC)-related targets identified from the GeneCards and OMIM databases and common targets of RSM and HCC
Genes (165): MICA ZEB1 PSMG2 NBPF12 APOBEC1 MKI67 LIN28B MYCT1 VWCE CTNNB1 ZG16 DKK4 EGF IFNGR1 CD82 SHISA5 MMD RAP1GDS1 FOXA1 ASPH TP53 HLF CCNG1 KRAS NFKB1 CFAP52 AQP9 BIRC2 GGT1 RBM39 HLA-DRA STARD13 IGF2BP2 IL10 EIF2AK2 SLC25A47 SOCS1 MET AFP UGT1A1 IRGM VANGL1 EDC4 RARB HFE CD40LG SMAD7 CSRNP1 CPN2 CRYL1 MRPL3 NCOA5 ECI2 CERS2 PDGFRL F11 DERL2 DNAJB1 ANXA7 AIP CASP8 TJP2 ARMC10 IL10RB IFNGR2 DYNLRB1 LGALS3 URGCP DEPDC5 PLPP5 TNFRSF12A EPHB4 IDH1 HEPN1 SCARA5 TXNDC5 SMS PRKN CEBPA AKR1B10 GSDME CDK5RAP3 IGDCC4 BTBD7 DYNLRB2 PHF20 ABCB11 APC CLEC14A SDF2L1 NUAK1 IL6ST ERP29 ASAP3 TFCP2 PKP3 RPS28 PTEN EPHX1 MCM8 MRM3 SMYD3 TMEM176A LAPTM4B CDH6 IL6 CHD1L CADM1 ABCB6 C1QTNF6 JUN FGL1 PYROXD2 PCM1 MAGEC2 REG1A IGF2R OSBPL1A ATP8B1 PRKAR1A TRIM24 AR VPS37A YAP1 RPS15 MEOX2 TRIM35 MTDH HNF1A PGF MARK4 ST3GAL6 DLC1 PSMD10 CCNA2 GPC3 SLC31A1 YY1AP1 AXIN1 ING2 AXIN2 PRKACA BIN1 SRRD WFDC1 ACTBL2 OIT3 TFDP3 TM4SF5 SLC25A13 PIK3CA RPL36A ERGIC3 CIP2A HEPACAM ARID2 LAMTOR5 ERN1 MYC IQGAP2 GPD1 ABCB4 FOXA2 SALL4 FOXM1
